Paper: PMC4251971
Gene lists read by software from the paper's tables and supplementary files (Rummagene). Names were converted to human gene symbols, whatever the organism studied; row order is not kept.

Column: pone.0113660.s004.xls-Table_S2-symbol
Caption: HCC, and Hepatitis C associated genes according to the database DisGeNet [28] (Tab. 1, **Tab. S2**)  Published lists of proteins that mediate host response to early and chronic HCV infection and HCC. (XLS)  Click here for additional data file
Genes (1195): PDC STAT2 JCHAIN MS4A4A HLA-DRB4 HLA-DMA LGALS3 F2R KIF11 MMP7 CD69 PPIA TGM2 CLDN7 SSX2B HLA-F KLRC4-KLRK1 VEGFA A2M MT2A MAP3K10 CSF3 ADA STAT5A DPF1 CD274 CXCL10 CD86 LY6E IL33R CDKN2A SREBF1 NEK7 SLC3A2 GRHPR CYTIP HMX1 CD244 MASP2 DLGAP5 ACSL3 KIF4A E2F8 DHX16 KLRC1 SSTR3 MET KRT8 EMP3 PBK PER3 IFNL1 CCR7 HLA-DQB1 NLRP3 STIL SLC29A1 SLC11A1 SMC4 RIT2 PTCRA SLC5A7 GSTM1 TNF CD53 ARHGAP25 CREB3 HBA1 FMOD FAP ALDOB HLA-A RPS6 FCGR3A PNPLA3 NCAM1 TNFRSF17 COL6A2 THY1 CD82 DDX56 CD5 PIAS3 AREG CSNK1A1 NEUROD6 ATP6AP1 CINP HSF4 APOE ALDH6A1 CD163 NT5C1A C7 IFITM1 POMC CLEC4G S100A4 AURKA CLIP1 ZWINT DLAT MPO UBE2V2 CD52 FASN EMILIN1 HLA-DQA1 CCL5 ORM2 MCM6 PTGES3 KIF18A THEMIS2 DOCK2 NFKB1 TCF15 EDNRA RACGAP1 HCN2 ACD IL1B SLC22A6 CES1 EGF PABPC3 HBA2 RARB SLC14A2 RAC2 YWHAZ GSTA3 FHIT TGFB1I1 CYP2E1 MT-CO2 CD3E CYP2B6 MPST DUSP1 GPT LGALS4 FOS SERPING1 PLP2 SAA1 ELOC BBC3 DES GINS1 CD55 USP4 CRP HMGA2 RAB4A OR1D2 RPS11 BMPER MZT2A PCNA TOMM40 SPANXA1 EIF2AK3 JUN PCBP2 MGP DAP3 HHLA1 PSD FASLG COL4A4 GIMAP6 CYP2D6 ZNF292 NTSR1 RPS17 IL4R RGS2 SLC17A5 AZGP1 TUBB4B IL1RN SMR3B GNB3 RPS3 FUT5 ODAM ITPA BMAL1 KRT18 MASP1 ZNF205 CLEC1B GGT1 SOCS1 CTBP2 CHI3L1 HSPG2 MMP2 HSPE1-MOB4 OR10H3 CENPA FOXM1 APOB SNF8 PIK3CB LTBP2 IFI16 PRX WDR77 TPR CSF1R SLC17A7 C1QTNF1 BMP8B EPCAM ASF1A HPGDS RASGRP1 LYPLA2 GTF2A1L GSTA1 TNFRSF21 C1S HSD17B6 CYP11B2 PER1 AIF1 CDH1 TIMP2 TMED2 KIR3DL1 CXCR2 CLIP2 PSMB9 CHP1 OAS2 HRAS HAMP CPE A4GALT ITGB8 GUCY1B1 MFAP4 ANXA2 CD4 RRAS CCL21 TBK1 RBM45 FGFBP1 C1R CEP55 OCLN LBH ACR FBL SLPI SARDH UNC13A CEBPB COL4A3 MEF2C CNIH4 H2BC12 EFEMP2 RPS14 PF4 CD8A BTG3 STAT1 PTGER4 CD1B KCTD12 CCT3 MAPK1 MAGEA3 MRAP ASPN IL18R1 HJURP CD48 RPL35A CYP3A43 KRT19 PPARGC1A DR1 CXCR3 IGSF8 IRF9 COL14A1 RRAS2 CDKN1A PMP22 CXCL5 RB1CC1 SLC12A9 FASTK SLC27A5 CPA3 CCL3L1 CXCL6 ALOX5AP CCL20 NFASC FUT7 FBLN5 CGB8 CASP8 GDF15 PAX5 SSX2 UBD NOX1 GBP1 RTEL1 TNFSF10 CKS2 OPRM1 NEUROD4 BLNK EIF2AK2 SMAD9 SOS1 VWF RAD51AP1 GTF2H2 AHSA1 CCL17 CENPH CXCR4 PPARA LOC102724197 PRTN3 RPL13 AGRP PIK3CA CTLA4 PTBP1 NME1 RPLP2 AFP SUZ12 CYP2A6 PRRC2C HLA-C PNKD ADCY7 ERCC2 CCN2 RIGI LMLN ADRA1D CRY2 PLK1 VCX3B DDX3X TRIM56 VBP1 SLC26A3 IFI44 BACH1 HABP2 TCHP GGT5 MSMB NOX4 VTN PITX1 LAG3 TLR7 SPP1 SLC22A1 TPX2 MEA1 FBN1 H2BC5 HFE PTPRC RHO TNFRSF11B CEBPE POLA1 CD74 CLTC RPS24 NCK2 LAMA2 IDO1 PSMB8 SERINC1 USO1 RUNX3 ARHGAP33 STK3 FLNA BST2 CGB5 MAGEA12 EVI2A FGG NXPE4 DTL CD14 SULF1 ITGB2 NHS EVA1C STAT6 RNASE6 MAPK8 LCP2 RPL30 IGFBP3 MT1G GTF2I TRAF3IP3 MT1H CD19 GTF2H3 GZMH ISLR CELF2 COL4A2 SPARC GSTZ1 PTK2 KLK10 TIMP4 AP2M1 CD209 GRB10 MCM5 KIR3DS1 EVI2B E2F1 IFIT1 CCR5 CLOCK SOAT1 ICAM3 CCNA2 PIGR G6PC1 CDC25C CDKN3 PGAP3 ATM IFNAR1 MAD2L1 CENPE ST14 SH3YL1 OR4F16 LAMC2 EXTL1 UTS2R VAPA PTPN11 CST7 LOX SYPL1 NPHS2 HSPB3 EPB41L3 DPP4 SSX4 MBP CD68 CYP4F3 IRF1 POLR2K EIF1AY AGXT CCNB1 DGAT1 OAS3 FCN2 HERC5 MCM2 RPS29 C3 NCR3 APOC1 MTOR MOXD1 OAT SMN1 MELK IGF2 NOS1 PDZK1 NCR1 IL17D SULT1A4 LTA CCT7 FCER1G OIP5 ORM1 SYT2 PTK2B LY86 ESR1 BASP1 LOXL2 UBE2G1 EPHX1 SMN2 LY96 C1QB CAV1 RSAD2 TNFRSF10A IFNG SP110 CRISPLD2 EPHA3 IQGAP1 ITGBL1 MT1X TNFRSF25 NOS3 PSMC6 MIF FGA APOA2 HLA-DRA MOB4 PTPN22 LDLR SERPINC1 ENPP2 MMP14 CRY1 AMBP IL2RB COTL1 NPM1 CD9 ARHGDIB RORA COL3A1 FKBP1A BIRC5 GADD45B CBX1 TMEM176A HAVCR1 STAT3 PDGFRA EIF5A MAP3K11 CPN1 BTF3 TF RAF1 CHRM2 GABRB3 SIGMAR1 IFI6 ADAMTS1 MT1M CFAP74 HAS3 ADAM17 PRL VEZF1 POLDIP3 SHCBP1 RCVRN SKA1 BMP15 MTTP PCLAF PHIP LIME1 IFNA6 KIR2DL4 FEN1 MAPK14 GLYAT POSTN MMUT TUBA1B H2AC6 KIR2DL3 CD2 SORD GLUL CCT2 HGF ZNF611 BTN3A1 FCGR2B NEUROD1 PRKCA EEF1A2 TLR8 CXCL14 HPX MIEN1 CR1 IL22 DFFA PIK3CG MCM7 OR4F29 ISG15 NANOS2 VCX DPT IVL KCNJ1 TMED10 COL1A1 CXCL11 CXCL13 SPC25 HPSE2 VRK1 LMNB1 C6orf15 MKI67 AIMP2 TAPBP SPINT1 CABIN1 ITGA4 EXT1 TAF2 DHRS2 TNFRSF10B NAMPT SERPINA1 TUBB3 SDK2 BTN3A3 TAGLN GGTLC1 EFNB3 TFR2 MYL10 FAS LAMP3 EXOSC4 APOC4 SNPH FOXP3 GJB4 LAPTM5 EDNRB IFNA13 ZBTB16 APOA1 IFNL2 BUB1 BCL2 CCT4 FAM163A NID2 IGFALS IL16 SAMSN1 EIF3H MTG1 IL10RA TNFAIP1 GPR183 FGL1 MYOG THPO PTBP2 NDUFB3 DCN RPL11 ALDH5A1 F3 PTGS2 GRB2 BCL11B RFC4 ENG GPR65 PCK2 CXCL8 CCL19 RPS5 DPYSL3 FGF2 MICA TPT1 KLRB1 MBL2 SSB CYP3A4 SPANXA2 UBXN11 NEU3 THBS2 CAVIN1 HERC6 SH3BP1 MICB SRGN EIF2S1 EIF3E PLEK MYC GCFC2 LEP AFM CD28 TRIM22 COPS5 NDUFA2 EPN1 FOXO1 NUP133 TOP2A ITGA2 GAPDH RAD21 MAPKAPK3 TUBA1C TYMS QDPR MZT2B BCHE SLA RNMT MYO5A CD5L LGALS3BP PSG9 EIF3A NTRK1 STMN2 HMOX1 ARHGAP15 HLA-DMB VCAN ADAMTS13 ABCB11 KLRK1 DDR1 HCLS1 OPTN CDC6 HELLS GRAP2 NXF1 MCM3 COX8A TNFRSF1B ID4 IL10RB FGFR2 PDE1A AURKB VSIG4 GAP43 PLAT CKS1B TGFB1 KIF23 GOLGA2 RPS4Y1 OR2S2 MRPL13 COMT UBE2B KRT20 PAEP IL6 JTB MMP1 GPSM2 RPS19 ADAR IRS1 PRG2 DDX3Y HBB SLC22A14 KIF14 ACTB TLR4 ACE SLTM AGO2 AZIN1 VAPB EFEMP1 SLC2A14 PTEN IFITM2 PSG11 TFF3 DDB1 HMGA1 CHMP5 AXL AHCY CXCL12 GNAT1 CKAP2 SULT2B1 UBA2 RAB5A VIM ERVW-1 AGT TSLP STON1 COL1A2 LSAMP FBLN1 LXN PICK1 PIK3CD MYOF FGL2 RNASE1 CCNB2 CRK ERC1 MAD1L1 IL12RB1 F2 KIR2DL1 ICAM1 IFNGR1 KLRD1 ACTA2 OR4F3 IFNB1 NF2 CASP3 CDKN1B ZFP36 CSF2 IL1R2 CD34 ITGB3 RRM2 PKLR RNASEL SLC22A3 UBQLN4 UBE2C NAT8 PRF1 SUCLG2 IL1A GPC3 S100A11 PLAAT4 EGFR MZB1 STMN1 TWIST1 C3AR1 LGALS1 ARHGDIG RAB3GAP2 TUBA1A MTNR1B CDK5R1 IL24 PPIB SERPIND1 GPM6A EPO PSMB4 TP53 LCK FKBP2 KLF6 SLC4A1 GSTT1 HLA-DPB1 SOD2 KRAS EPHB1 PTPRT MCM4 DHCR24 ARSA CCL4 FCN3 MVP AMHR2 FABP2 C1QA IL18 C5AR1 KIT SEMA4D FLNB COL11A1 CD80 LUM TAP1 RALGAPA1 KIF20A IRF3 MT1E S100A6 MDK PPIL1 IL12A CXCL9 IGF1 ADIPOQ RGS1 CRHBP C5 PLIN3 CSK PELI1 MATR3 IL20 HLA-DQA2 ACRV1 GDF2 BRD2 TIMP3 IFNA1 VIPR1 C8B PDGFA HMGB1 GOLPH3 EIF4A1 CLCN1 ACTL6A CD3D COL4A1 IFNA2 CELF3 TIMP1 AKT1 HM13 RGS10 RAB31 ITGAL SULT1A2 IL2 CASP1 WDR11 NFKBIB HLA-DRB5 HLA-G SRPX FN1 AKAP12 TYROBP ECM1 CAPZA2 MPIG6B PTTG1 PPP2R3B ZFPM2 TTC3 CYP1A1 PDCD1 HMMR IL12B ROBO3 APRT GUCY1A1 TERF1 GP6 WNT10B UFC1 RPS16 UGT1A7 HUNK CYP4F2 KHDRBS1 AP1B1 IRF7 FTMT SEC14L2 HLA-E MS4A1 ENPP1 USP18 TJP1 GZMA MYL4 SLC2A3 APOC3 IRF2 RNF19A COL5A1 CTNNB1 LPL HNRNPA1 HLA-B EFHD1 RPL5 PCBD1 TRPV6 CCR2 SOX10 CKB ARID4B NR1I2 CEP350 HPSE CXCL1 CASP9 PSMD10 SLC28A3 DDX46 IVNS1ABP RO60 NR1D2 CD27 IARS1 PZP DNMT1 RAB8A PER2 CD44 TFRC UCP3 COLEC11 HLA-DRB1 ASPM MAPKAPK5 CLDN1 NOS2 CRIM1 SHBG ALB IFI44L PMEL HP LHFPL6 CDC20 IL10 GIMAP4 TLR2 PSME3 ADNP CEMP1 MTHFR MAVS SPDL1 SOCS3 STING1 CCL3L3 HNF1A CD99 ENAM G3BP1 IFITM3 NUF2 RPS4X ID1 B4GALT1 LOXL1 TTK EPHA2 PRC1 CDSN IL1RAPL2 TBCE IFI27 MS4A6A MMP9 SSX4B GFER ENTPD1 CADM3 NUP214 HCK ATN1 KDM5D BMAL2 SLC6A4 PON1 SPDEF TCF4 RB1 NDC80 TLR3 CD37 DCXR BUB1B EMC2 FOLR2 TRIP13 PFKFB3 TPPP RPL14 IL4 SERPINE1 C1QTNF3 C1QBP TOMM6 FCGR3B HNRNPD LAMC3 IFNAR2 ITK HLA-DPA1 MAN1C1 PITX3 SCPEP1 PLAU PUF60 SELENON FAM20C KIF2C AGRN CYP17A1 MYL9 MX1 CCL22 MT1F ANXA1 RHOQ LTK ECT2 HAX1 GAS1 GPX2 CCL2 PRSS1 MARK2 UBL5 CCND1 TMEM176B ABCD1 ARVCF NACA JAK1 BGN IL7R NUSAP1 HLA-DRB3 SNAPC2 ANTXR2 CYP1A2 GZMK NDUFB4 CD320 RPL38 DLG4 BID LYPLA1 RBP4 SCARB1 FGF23 SPINT2 CD164 THBD CD81 ACKR1 AICDA UROD CLEC7A PLG NSA2 TNFRSF1A H2BC9 ADH6 CLEC4M SULT1A3 TBC1D20 MPI GP1BB RPS20 IL19 CORO1A ARG1 OAS1 COL6A3 CDH11 KIR2DL2 PTGDS DOHH NEK2 BTN3A2 CHEK1 ARID2 HDAC4 ENAH TRAT1 NCAPG TSC1
